Paper: PMC9106651
Source: Rummagene, which extracts columns of genes from supplementary tables. Genes are given as human symbols even where the study used another organism, and not in the table's order.

Column: 41525_2022_Article_301.nxml--Gene
Caption: Overall, the primary diagnosis was achieved in 6**2**  Diagnostic SNVs identified by WGSKAT6BSTILc.2344_2347delTTGC(p. Leu782Thrfs*2)CC2D2Ac.3874 G > T(p. Asp1292Tyr)TUBA1AGJC2DNM1LFGFR3PDHA1GLI2PTPN11NSD1FOXG1FANCCSIX3SOX2OFD1ARXNID1PTCH1NF1
Genes (20): FOXG1, PDHA1, TUBA1A, DNM1L, CC2D2A, KAT6B, GJC2, GLI2, PTCH1, PTPN11, FGFR3, SOX2, NID1, OFD1, ARX, STIL, NSD1, SIX3, FANCC, NF1
